Paper: PMC6013904
Gene lists read by software from the paper's tables and supplementary files (Rummagene). Names were converted to human gene symbols, whatever the organism studied; row order is not kept.

Column: 40425_2018_Article_367.nxml--TIS_Biology
Caption: tumor microenvironment, using RNA isolated from formalin-fixed paraffin-embedded (FFPE) pretreatment samples from patients undergoing anti-PD-**1**  Genes in the Tumor Inflammation SignaturePSMB10MHC class II DQA1MHC class II DRB1CML1HLA-ENKG7CD8ACCL5CXCL9CD27CXCR6IDOSTAT1TIGITLAG3PD-L1PD-L2B7-H3
Genes (14): CD27 CD274 CD276 CD8A CMKLR1 CXCL9 CXCR6 HLA-DQA1 HLA-DRB1 IDO1 LAG3 NKG7 PDCD1LG2 STAT1

Column: 40425_2018_Article_367.nxml--Gene
Genes (16): CCL5 CD27 CD274 CD276 CD8A CXCL9 CXCR6 HLA-E IDO1 LAG3 NAT8 NKG7 PDCD1LG2 PSMB10 STAT1 TIGIT
